Paper: PMC11181613
Source: Rummagene, which extracts columns of genes from supplementary tables. Genes are given as human symbols even where the study used another organism, and not in the table's order.

Column: 12864_2024_10464_MOESM5_ESM.xlsx-Sheet1-Table_S5_Select_the_genes_for_signal_screening
Genes (576): CD38 TRANK1 NRG2 MECOM TRAPPC8 CCDC146 SYCE2 FRMPD3 PPP2R5E GPR87 CSRP3 ACOX2 METAP1D TSPAN3 MTG2 ABHD12 ATL3 DPEP1 MAGEB3 TMEM181 IMPG1 ELK4 CUX1 ELL2 POLR2A CPPED1 DNAJB6 GRHPR TAF4 ABCE1 CARMIL3 PSMA7 CIT PCDH10 MLPH DNAH5 HGFAC EXOC2 FOXI3 TTC14 CAMK4 CNTN4 EXOC6B SAP30 CNTNAP3 RBFOX1 RBM18 WDR17 FOXC1 SPMIP9 RHNO1 TRNT1 TTLL5 FGL2 KIF6 RPL14 GCDH BAIAP2L2 STEAP2 NECAP1 SPIRE2 CCDC88B GNL3L ELFN2 LPP CLIC4 CAMK2D RIPK2 DNAJC15 TMT1A TCF25 PXDN LMX1B SOS2 SCAF11 KCNAB3 CRIP1 TM9SF1 MACF1 RRAGD TRPM2 MYO6 ABI3BP COMT DGCR8 ASF1B IL5RA ESRRA SREK1 ARF4 NUP107 DRC11 FANCA TEX9 TENT4A P2RY13 IRF4 CSNK1E CDK10 SCAPER RHAG KCNK4 LYSMD4 FKBP3 R3HDM2 GPAM ZNF276 GDAP2 PARK7 PSPC1 SPATA2L NDC1 JAK1 CISD3 LMOD2 NINJ2 ATP8B4 MAST4 MC2R RAB17 GPR156 SZRD1 KCTD21 VPS35 MKLN1 TRMT2A EP300 TRAF3IP2 TFG CCDC39 CUL3 SENP3 GRM4 MTOR ISX CCSER1 CLINT1 ARHGAP17 GLRX5 AFF4 UBE2U PSME2 DNAJC14 TDRD9 LCMT1 ATP5MJ TULP3 COL5A3 TTN CEP41 TSPEAR ARVCF ADTRP GDF9 BEND6 ZNF644 TDRD1 TRMT112 SCYL3 FMNL2 MTA1 ASB5 TET2 LRRC49 GLYATL3 RAD23A DYNLT1 ERBB4 CYB561 CCDC188 BCLAF1 MISP3 GMPR2 SPATA21 RCN2 B4GALNT3 TANGO2 SPATA33 IRX4 PRODH SARNP SLC24A4 AQP8 HNRNPA2B1 CPA4 TRDN LSM14B SYTL3 GABRB2 CTSL CHMP1A SIN3B SVOPL NFIX CLTRN RNF125 NRG1 ACSBG1 MAGEB17 CALR RANBP1 OSGIN2 SOX15 DCLK3 MAP3K9 JARID2 SH3RF3 CGAS TMEM184B NF1 PAX6 PLA2G6 USP18 ZNF185 CPA5 EXOC8 ITGA7 MC1R LPCAT1 TRPS1 WTAP CAV2 EPSTI1 FMO5 DIAPH1 DEXI PLAAT5 GPC6 LITAF REV3L BMAL1 SLC22A9 IRF9 RPS25 PTPRN2 BAD SENP5 GDF11 SETMAR SPATA6 USP7 GLIS1 RPL23 PRKACA GSAP NSG1 BLOC1S1 GUCY2D DLX1 EIF2AK3 TRIM8 MMUT P2RY12 NECAP2 ZNF317 PPWD1 RPS23 CHMP4A MAGEB18 TUT4 MNS1 SS18L1 DLG1 ZRANB3 F2RL3 LHPP ELP4 MPDZ PRNP ZBTB21 ZNF431 NDUFS6 DNAH2 NOP56 NDUFC2 VCPKMT SRD5A1 ZCCHC7 MMP19 FKBP4 SHROOM1 DCAF11 DUSP22 VPS37C MEX3C PRUNE2 RGS12 SLC45A3 TMT1B TIMP4 SEMA5A NSUN2 ARID2 DHRS4 NQO2 TAFA1 MEF2A DBNDD1 HAS2 TXNRD2 FSTL5 FARSA GMDS FXR2 HMGA1 OLFM2 POMK SHCBP1 GABRR1 MPHOSPH8 MC5R FOXM1 NHLRC3 TMEM170B CD5 ZDHHC8 TRIM24 GNGT2 PSME1 MYLK3 SUFU CAV1 GRM8 RGS18 GPT2 ORC6 SPATA4 RAB35 PSMG1 PRDX5 ITGA9 LDLRAD4 DEF8 ZDHHC13 CPNE6 NRBF2 PTGS1 TBC1D22A PLBD1 CEP290 TCF20 PURA ATP2A3 DLX2 PRKAB1 SLC60A1 TP53 MTAP RPS6KA4 RYBP ANGPTL6 ERRFI1 PIGZ SAMD1 NCBP2 EMC9 PRPS1 C3 ANGPTL7 MELTF PHOSPHO1 ZNF322 FAM53B CSN1S1 EVI2B SPCS3 TMPO AP4S1 NOCT E2F8 WASHC3 FOXP2 GNAT3 ZC3HC1 L2HGDH BRWD1 SLC16A7 UQCRQ NRIP2 PRPF38A USP17L18 SEMA3D COCH NMNAT2 SLC16A14 CNOT1 SLAMF9 SYN2 EZR TBC1D32 ZNF521 PRLH SEPTIN7 TMEM198 FNIP2 FNTA ATF1 PAK2 MSH3 DRC4 RITA1 RPLP0 METTL18 LGALS12 FANCL XPR1 DGCR6 ASB17 CDKN2B NUCKS1 MAGEB4 ITFG2 CPA1 ACO1 DNAJA4 RPL37A MAN1A2 CDC7 TAF1D NRXN3 B4GALNT2 SETD6 ZNF852 EXOC1 RNMT FLRT3 ITK ANAPC10 SKAP2 GFPT1 THUMPD2 TMC1 IPO4 UNC13B GXYLT2 DDX10 CARD10 TMTC3 TRIP11 NCBP2AS2 LRRC3 CIITA CENPQ PFDN1 SMARCA4 ATF6 CLIP2 GPR137 KAT2B GNPAT RD3L DOCK1 TNFRSF9 OMG UBIAD1 SUPT20H RDH5 SAT2 ANO6 FBXO4 RDH8 GHITM DGKA CUL1 EDIL3 EOMES STX18 JMY HMGCS1 MFNG TMEM178A NDUFA5 TGFB3 PRPS2 ZZEF1 PALM3 BICDL1 PCK2 SEPTIN10 GDI2 GADD45GIP1 ORMDL2 GALNTL6 TES VPS9D1 ABI3 FBXO42 WDR36 HAT1 MRPL36 CENPK NAV2 COL24A1 PPARG ETAA1 PGRMC2 UNC79 HGSNAT MITF SOWAHC SLITRK6 SLMAP PYM1 ALG8 MIMS1 TSC22D3 PSMB4 MAFF DNAJA1 ANKRD16 MRRF SPRTN PPP4R2 KCTD6 CHD3 CTNNA2 CRIP2 PLSCR2 NRL MDM2 H2BW1 CD63 ARL3 ASB15 TMEM121 MRPL41 PAPPA2 PEAK1 MED14 PROSER1 INTS10 SLC44A2 GOLGA4 RTN4R DRAM1 ZNRF2 GABRG1 PRDM5 ATP5MG MED17 CLEC16A TRAPPC13 FBXO27 TSSK4 CDK1 SKIC8 TBC1D1 PDZD2 TASOR2 RPS24 TSPAN8 PGK2 TUBB3 CCDC186 OR5D13 DNAJA2 TRIM23 CA5B KCTD14 CSN2 CEP135 PKP2 CFAP36 IL1R1 CYP26B1 GATA6 SFXN2 WNT5A CDKN2A RFC2 ATF7IP KCNH1 TANC2 TMEM260 THRSP STRN3

Column: 12864_2024_10464_MOESM5_ESM.xlsx-Sheet1-Unnamed_2
Genes (359): RANBP1 RAB35 GNAT3 SENP5 KAT2B LRRC49 TRNT1 CHD3 TFG GPR137 FOXM1 SCAPER RTN4R WDR36 IL1R1 PRDM5 CISD3 SUFU EDIL3 METAP1D CCSER1 CAV2 MAGEB4 DNAJA1 DNAH5 EIF2AK3 TRIM24 LITAF ARID2 PSME2 TTLL5 STRN3 NSUN2 CD63 ZZEF1 TES POLR2A RPL14 SAT2 SKAP2 CFAP36 FKBP4 MAGEB17 MTAP SCYL3 ZRANB3 DEXI MAGEB3 NECAP2 DCAF11 GMPR2 HNRNPA2B1 IPO4 ARVCF SOX15 GRM4 RDH5 ORMDL2 PLSCR2 HGSNAT NDUFA5 ZDHHC8 CLTRN TM9SF1 CLIP2 RPL23 SPMIP9 CNTN4 BLOC1S1 ASB5 MEX3C B4GALNT2 GDF11 LMOD2 MMP19 LGALS12 TANGO2 TULP3 GOLGA4 PPARG RPL37A NRG1 USP18 RHAG BEND6 TRMT112 NDUFS6 MTA1 SAP30 DGCR6 CAMK4 DGKA EXOC2 PRKACA SLC60A1 BAD PKP2 PRLH SEPTIN7 RPS25 SHROOM1 NQO2 ZNF644 IRX4 FNTA DCLK3 SIN3B PAK2 ATF6 PEAK1 CCDC188 F2RL3 SARNP BAIAP2L2 KCNK4 TMEM181 TSC22D3 MRPL36 MC5R PSME1 TRIM23 RPS23 TGFB3 ACSBG1 SPIRE2 KCNH1 REV3L TTC14 HAT1 GDF9 EXOC6B ZNF185 SKIC8 CRIP1 RFC2 CSNK1E ANKRD16 ATP5MG FRMPD3 NOP56 DEF8 GABRG1 HGFAC ITGA7 FNIP2 NDC1 TMTC3 NINJ2 MAFF CD38 TENT4A ZNF322 TMEM184B MEF2A SLAMF9 XPR1 ELL2 NF1 GSAP RHNO1 FANCL OMG DLX1 NRBF2 CCDC146 RNMT MKLN1 SYTL3 PHOSPHO1 LHPP SLITRK6 VPS35 BICDL1 EMC9 DLX2 DUSP22 GPR156 ORC6 NUCKS1 CDC7 DNAJA4 TUBB3 DYNLT1 RIPK2 ZNF276 VPS9D1 SEMA5A GUCY2D TRIM8 TBC1D22A P2RY12 TXNRD2 MIMS1 CLIC4 PAPPA2 SPATA21 FOXC1 ATP8B4 KIF6 MLPH TP53 CAMK2D AP4S1 SFXN2 ARL3 SMARCA4 TMT1B ESRRA TRPS1 TRMT2A GPC6 NRXN3 SZRD1 DNAJC14 ATL3 ATF1 MELTF LMX1B RAB17 CHMP4A SLC45A3 CDKN2A ELK4 TCF20 AFF4 GATA6 GMDS DDX10 CRIP2 SAMD1 MRPL41 RRAGD BCLAF1 PCK2 MAST4 TDRD1 RPS6KA4 TBC1D1 NRIP2 METTL18 SLC44A2 CEP290 GRHPR OSGIN2 ZNRF2 MRRF RPS24 TMEM121 FOXI3 PLAAT5 NAV2 CENPK TAF1D GLIS1 USP17L18 ABI3 DGCR8 MSH3 CCDC39 TIMP4 TMT1A MYLK3 CAV1 JAK1 CARD10 EVI2B ACOX2 PRNP KCTD6 TCF25 PRPF38A FXR2 ELP4 RBFOX1 GPR87 PRDX5 PRPS1 SLC16A7 DNAJC15 SHCBP1 TUT4 KCNAB3 DNAH2 ASB15 IL5RA IRF9 FGL2 IMPG1 SEMA3D FMNL2 TMEM198 CA5B SRD5A1 LYSMD4 DIAPH1 SLMAP LDLRAD4 PYM1 TSPAN8 UQCRQ INTS10 P2RY13 ITFG2 TET2 FAM53B RGS12 RPLP0 FSTL5 CDKN2B PPP2R5E SPCS3 PLA2G6 GPAM TASOR2 UBE2U GABRR1 PRODH COCH SENP3 CUL1 PDZD2 PPWD1 B4GALNT3 MITF ARF4 MYO6 COMT PRUNE2 FBXO42 FBXO27 HAS2 CSN2 CCDC88B USP7 PAX6 ATP2A3 RBM18 MACF1 MC2R CLEC16A ITGA9 MFNG PALM3 SCAF11 GDI2 CUL3 FANCA GNGT2 MISP3 SETMAR DLG1 MAGEB18 TSSK4 MC1R IRF4 POMK FBXO4 WASHC3 SLC22A9

Column: 12864_2024_10464_MOESM5_ESM.xlsx-Sheet1-Unnamed_3
Genes (580): MAP3K2 STAG1 TG HNRNPA1 MECR SNAP25 LNX1 HIP1 ACTRT2 TMEM171 ANKRD34B CPO IFIH1 SGPP1 PHIP HHEX ZDHHC23 TCHH APOBEC2 TXNDC11 NCALD AP3B1 MINDY3 ZFAT GZMA TRPM1 BCL2L10 DPP4 CDKL2 GOLT1B PKD2L2 ZBTB9 SFT2D2 IPPK SLC13A2 TRIP11 TIPE2 MAP2 CLEC11A PRPF31 UACA ATP11B ZMYND10 SCFD2 FOCAD COL20A1 SFTPC IMMP1L ROMO1 ASTN1 ZNF687 NBEA ME1 SLA SCYL1 PLXNA1 MARVELD3 OTOS PTPRF ZC3H7A KCTD16 LIN7A REEP4 AQP12B SAAL1 MSTN APBA2 ZBTB38 SCAMP5 SSRP1 RPS10 TTC33 CSRP2 KCNK5 IGF2 KIF3A TRIP4 PLA2G4B TAT PLEKHA7 EPC2 SLC25A3 GNAT3 FBXO22 GPR32 LRRC43 CSMD1 IL22RA2 PI4KB RLIM ETF1 MAPKBP1 ANAPC7 DAAM1 MYO5C ZNF202 CUX1 PPIB ENGASE HINT3 OARD1 HTR2B VDAC3 ZNF248 FHIP2B ZFP92 PLXDC2 GPR35 FXR1 LIN28A CENPP DCAF5 DTWD1 TNNT3 TOMM34 KIF2B SEPTIN8 MYRIP CNTN4 KCNIP2 HR RPS3A MKI67 VMP1 GGT5 ERGIC3 TSPAN5 IL20RA DNAJA1 ZNF280D FBN2 CERT1 GBF1 GIMAP4 RESF1 HECTD4 PSMD1 KLF13 ADPRH NXF1 CCDC178 TNFAIP2 NUDT18 GBP1 RBM39 RIMS4 AFF3 UBXN7 ADGRL2 EIF3E MSRB3 SPAG4 GMPR EP300 RPS9 GNPDA1 GIMAP7 PHF21A PIGU PAX7 DAPP1 RASIP1 TAS2R40 C1QTNF1 RRP1B PPM1M FCHO2 RNPEPL1 NFYA TBC1D16 ADCY10 TREM1 GGT1 CUL9 RUNDC3B ATP2A2 RPAP1 ITPRID2 GYS2 THOC7 EXOC1 TTBK1 DCP1B RIN3 DNAJC21 NFKB2 EIF5 QRSL1 LENG1 TH SNRPN CCNB1 CPED1 MGA RHOA MND1 NFKBIZ AVPI1 CACNA1C WDPCP EEF1A1 ZNF23 VSIG4 BMS1 GINS1 LILRB3 TMEM115 POMP GBP6 NTN5 SEC61A1 SCOC IL4 CUTA PSIP1 SLC5A3 SDHA RTN4 SLC35F2 CPQ PTPRH SPATA3 HMGCR ERCC6L2 TYRO3 SORCS2 UGT1A6 BCL11B LRRC14B GNB5 ECM2 GPX8 OTUD7A TPT1 ONECUT2 AGPAT5 TMEM174 B3GNT4 RAN RNF14 UBE3A DNAJC24 SLC16A2 TGM3 COA3 SLC9A7 CCL24 BNC1 ARAP2 ZNF280C KLHL24 SUMO2 TIMMDC1 LSMEM2 USO1 OMA1 RPP25 CD247 ERLIN2 HAO1 NRIP1 EML6 TM7SF3 SPINK5 FARP2 CREG2 UGT2B4 GNAI2 KBTBD12 ANKRD44 PKNOX2 TUBD1 TGM6 NFS1 ING3 DGKG TREML2 SHROOM4 CD80 MYH10 BRD4 PIK3C2A CHP2 OR5D13 TBC1D2B NDUFA3 FEZ1 PRKCB SLC14A1 HIBADH PPP2R5E FAM151B RNF138 ZNF75D CRADD PIK3C2G HSF2BP CIAO2A DLG2 RAD21 NOA1 CNTN2 GLI3 RFX8 SEPTIN6 FUT2 UPB1 TNIK AIFM1 PRRX1 SYNE2 AMD1 GUCD1 ATP8B4 DMRTB1 TMOD4 RSL1D1 TMEM117 MED21 RPL10A GOLGA7 ST7L ASZ1 MAPK8IP1 MCIDAS MMD BRSK1 COL3A1 RECQL SNX29 CARD6 TREM2 METTL25 CBLN1 RUNX2 FUT1 SLC25A17 RFX5 BMP1 USP17L11 SAMD8 TMEM81 MARVELD1 PEX16 NARS1 PTK7 CRY2 OGA MARCO PI4K2A ATP5F1A CHRNA4 YWHAB WNT2B IL5RA KATNAL1 CAPN10 PCDH12 HPS6 CDHR3 KIF11 SEMA3B TCHHL1 REST PTPRE RAP2C ERCC3 CAPZA1 AJUBA UTP23 MAMSTR TACSTD2 VPS72 ZSWIM5 XPO7 KIAA0825 EFCAB9 CACNA2D2 FBXO45 CEP250 NDFIP1 SNX22 AMY2B NPY MCHR1 ENPP5 RUFY1 SCNM1 NOTCH3 C7 CCNI2 CREG1 FABP3 FLT1 FGF8 SCG2 RPL9 BMP15 MEIS2 UBTD2 FBLN5 CLIC5 DUSP28 CYB561D2 CCDC39 DTHD1 RUVBL1 PPM1A RBX1 CDK19 ADAMTS7 RPTN GALNT16 DENND5B ZFYVE27 IZUMO1 ZNF703 CCDC127 IFI6 ATXN7 SPTBN5 HMGN3 USP40 TNFRSF17 BLTP1 SLC3A2 RNFT1 MANEA RBBP5 TSEN34 AP1S3 RFX3 LYPLAL1 DNAH8 ATXN1 ALAS1 STK4 RPS25 POPDC2 MINPP1 MAP4K4 OPRD1 CDC20B CCDC59 COX5A SFRP5 LUC7L2 SNRPD3 ATXN7L1 DNAJB7 PABPC1L PRKAA1 FAM76A RPS15A POLR3A COL5A2 ST3GAL1 RNF168 PTPN14 WDR27 PRMT5 DOK2 TMEM200B VPS41 ABHD17C CHST15 PIP DUSP8 BMP3 KHDRBS2 LGI3 KCNQ2 MYOT COQ6 TM4SF18 OR4X1 FIP1L1 CDC7 NALF2 ANKMY1 SYT3 CPNE1 UBE2Q2 ABI3BP DMTN KDM4A YTHDF2 RAB33A G3BP2 TREML1 EPB41 GINS4 ABCC4 ANO7 SAYSD1 PCDH17 SCAMP1 IFNGR1 CCNO OR52A1 WDR74 SYNGAP1 PLPBP OR8S1 RWDD2A ARID1B YEATS2 TGFA CCDC91 SYPL1 CHST4 TFG SNX1 XPNPEP3 STX5 GMEB1 ITPKA DUSP29 RAP1GDS1 USP15 TCP1 CNOT3 EEF1A2 RORB SRSF4 SRF DPPA4 SLC24A4 FOXO6 ZMAT4 TWF2 ZNF804B WWC1 PCSK5 SHANK1 CFAP91 RTF1 NRG4 CCDC191 WDR89 PPCDC ENPP4 KIFC1 POU2F1 NUP205 JADE3 CBX4 CAMK2D RXFP3 RPS6KB1 TLR9 OR51V1 TTC39C GLIS1 LYSMD1 ALDH18A1 ZFYVE16 TRAFD1 TRMT11 FECH PCLAF BCAT2 CFTR PCMTD2 ATP6V1G1 FGF21 ENTREP2 PPHLN1 KLRG2 RPS24 MICOS13 DNAJC5 INO80 HDLBP PPP1R8 RBBP4 ST13 PSD COX17 OR52A5

Column: 12864_2024_10464_MOESM5_ESM.xlsx-Sheet1-Unnamed_5
Genes (298): PIP MGA AMD1 EPC2 TCHHL1 TREML1 PTPN14 COL20A1 CCDC191 NALF2 GGT5 RHOA CUTA ANAPC7 BLTP1 OR52A5 TGFA UGT1A6 SNX22 SPINK5 ATXN1 RBBP4 TRMT11 EEF1A1 ENGASE PSMD1 RRP1B DTWD1 PI4KB GUCD1 SNX29 ANO7 AP1S3 PKD2L2 APOBEC2 LRRC14B MAPKBP1 NDFIP1 RIMS4 CPO TAT NFYA RPP25 ATXN7L1 TCHH EIF3E CD247 PCDH12 DENND5B NOA1 TRIP4 EEF1A2 ADCY10 SNX1 UTP23 SCYL1 SEPTIN6 REST VMP1 ZMAT4 TXNDC11 TCP1 RPS24 NFKB2 KCTD16 HMGCR PLXNA1 DNAJA1 ZBTB38 ARID1B RPS15A HAO1 ADGRL2 CPNE1 MICOS13 AIFM1 TMEM174 KHDRBS2 CAMK2D GMPR RBM39 IGF2 TG SLC13A2 GBF1 RPL10A USP40 KIFC1 KIF2B OARD1 THOC7 TREM1 RAN XPNPEP3 NARS1 ZNF280C NRIP1 OMA1 GBP6 SSRP1 CACNA2D2 KIAA0825 RSL1D1 PCSK5 UGT2B4 GIMAP7 PIK3C2G SLC5A3 RPS3A YWHAB PHIP PPM1M ZNF75D BRSK1 ENPP5 BRD4 CDHR3 UBXN7 LRRC43 RPL9 MCIDAS TREML2 ADAMTS7 PCLAF JADE3 GNPDA1 ONECUT2 TUBD1 KLF13 GNAI2 DAPP1 OR5D13 SYT3 RNF14 TPT1 LSMEM2 SNRPD3 HNRNPA1 TWF2 ALAS1 KDM4A PABPC1L PPM1A ABI3BP HPS6 USP15 MYOT ZSWIM5 CCDC91 RNF168 NBEA SEMA3B GLI3 SLA PPCDC ALDH18A1 RTF1 ZDHHC23 ZNF687 TM7SF3 PKNOX2 KCNQ2 OR52A1 STK4 FEZ1 SLC16A2 PLXDC2 SFT2D2 SYNGAP1 CHST4 POU2F1 SPAG4 RESF1 TREM2 ZMYND10 UACA ENTREP2 ZBTB9 ABCC4 ROMO1 PPHLN1 HSF2BP TAS2R40 SLC9A7 ERCC6L2 HDLBP TBC1D2B SCAMP5 CCDC127 WDPCP TLR9 CREG1 CHRNA4 CYB561D2 POMP HINT3 NFS1 DPPA4 TNFRSF17 OR51V1 TMEM117 CCDC178 RBX1 POLR3A PPP2R5E TMEM115 CPED1 CLIC5 B3GNT4 UPB1 TYRO3 BMP15 GPX8 CCDC39 RNFT1 ENPP4 PSD WDR89 TFG ME1 CSRP2 PLEKHA7 HHEX AGPAT5 FLT1 TMEM171 ANKMY1 PPIB KCNK5 PSIP1 CHST15 CERT1 EP300 CCNB1 ZC3H7A IL4 RFX5 NCALD GNAT3 KIF11 TTBK1 RLIM MINPP1 ZNF280D OTOS NRG4 NUP205 MEIS2 TOMM34 FECH C1QTNF1 RPAP1 SLC25A17 ATP5F1A RAD21 FARP2 ING3 RXFP3 ITPKA SCG2 SGPP1 SORCS2 OR8S1 DNAJB7 PTPRH ATP2A2 RUNX2 DNAJC21 ST13 FBN2 COX5A DNAJC5 GLIS1 MED21 ATP8B4 CCNO PRRX1 BNC1 CDC20B GBP1 RORB PTPRF RAB33A ATXN7 TACSTD2 GZMA PIGU NOTCH3 YEATS2 RPTN COQ6 CNTN4 SDHA GGT1 RFX3 INO80 RPS6KB1 VDAC3

Column: 12864_2024_10464_MOESM11_ESM.xlsx-Sheet1-Unnamed_6
Genes (6): TFG RPS24 CAMK2D GNAT3 DNAJA1 PPP2R5E
